Paper: PMC11519383 (part 3 of 3)
Source: Rummagene, which extracts columns of genes from supplementary tables. Genes are given as human symbols even where the study used another organism, and not in the table's order.

Column: 41467_2024_53295_MOESM6_ESM.xlsx-In_vitro_IR_vs_RT_up_domains-Unnamed_8; 41467_2024_53295_MOESM6_ESM.xlsx-In_vitro_IR_vs_RT_up_domains-Unnamed_20
Genes (24): TMEM170B, CRISPLD2, FRMD4A, NPSR1, GNA12, EFNA5, THBS1, ANGPT1, SNTG1, SIN3B, AMOTL2, APBA2, PRKCH, GRIK2, FBXO32, EVC, KIF13B, DACH1, MEIS2, GABRG3, PXDNL, CACNA2D3, TBX15, TENM4

Column: 41467_2024_53295_MOESM8_ESM.xlsx-Sheet1-Unnamed_1
Genes (132): SLCO5A1, PPP1R9A, ASPN, KCND3, SLCO4A1, FABP3, EPHA3, DMKN, HOXC11, CLEC3B, FAM20A, GUCY1B1, SIM1, ADH1B, ADGRF5, OASL, GRIA4, PI16, CLGN, APOL4, HMSD, AKR1B1, ADAMTS15, RFLNA, MT-CO3, HOXA3, PLCB1, IFI6, TRPC4, LRRC4, TMEM158, KGD4, COL21A1, SH3RF2, PTGIS, HOXA13, SULT1B1, PCOLCE2, PLPP4, TPD52L1, TNFSF10, KSR2, ADIRF, HGF, ISG15, CLU, BEX1, CETN3, MPPED2, CXCL1, BST2, NPTX2, MFAP5, MMP1, STEAP4, XKR6, SLC22A13, TM4SF1, PDXP, SLC2A12, SPHK1, HOXA6, ZNF92, ABCA8, SBSPON, LYPD6B, IL20RB, FGF7, RAB27B, IL13RA2, PDGFRL, PLEKHA6, IGSF10, XPNPEP2, ANKFN1, IL17RB, MX1, LRRC17, TEK, PRSS51, SESN3, ASTN1, CARD16, BIRC3, IGFBP2, EBF2, GDF6, LFNG, ANO3, HOXC10, KCNA4, SLC17A7, NPTX1, EPHA2, IL1B, CCDC3, SHISA9, LRRN3, CACNB4, PTN, PDE1A, IER3, FGF9, ELN, HORMAD1, GUCY1A1, BRINP2, MEST, SOCS2, DSG2, GRHL1, CACNA1H, NPR1, GRIN2A, PENK, HOXA5, LXN, PRDM16, EFEMP1, MGP, DNER, XDH, DCLK1, RASSF9, IL24, CACNB2, RSPO4, C10orf105, COL14A1, PPL, TOX, HTR7

Column: 41467_2024_53295_MOESM12_ESM.xlsx-Sheet1-Supplementary_Data_10_List_of_differentially_expressed_genes_in_human_fibroblasts_with_THBS1_overexpression
Genes (170): HNRNPAB, UBL5, PFKP, H2AC6, WSB1, MRPL38, GEM, TMA7, FAM111A, COMT, DAPK3, SNRPD2, TPM2, TMEM158, ANPEP, HMOX1, MAFB, TIMP1, PTGS2, CCNL2, GNAS, CST3, PLXND1, IRF2BPL, TIA1, MEGF8, MKI67, SLC10A3, NDUFB9, CCDC14, RSRP1, H2BC8, DRAP1, SPON2, TTYH3, MYDGF, LAMTOR2, SMOX, JUNB, MINK1, RPS21, CCDC85B, PRRX2, GADD45GIP1, COL6A1, SLC3A2, GRN, CSF1, OLFML3, IFI6, RPL35, PSAP, NABP1, TIMP3, DAD1, MDM4, SLC25A37, RPL21, PLIN2, MSX1, RPL36AL, CLDN4, IGF2R, LMAN2, ID2, PLOD1, CD248, LTBR, SERF2, NFKB2, NME4, ECM1, FBLN1, CXCL8, JUN, ARC, ARGLU1, HSPA5, CEBPB, ADAM33, TMSB10, TM6SF1, DTX3L, RPL29, IRGQ, H1-0, ENG, XAF1, ANLN, RPL37, STK25, HP1BP3, RPL27, PLAUR, KIF7, LOXL2, PLXNB2, RPL3, GPX1, RNH1, RPS12, SURF1, RPL32, ATOH8, PHLDA3, LAMP1, TOM1, LUC7L3, RRAS, P4HA2, PPIB, IFI44L, CTTN, RPL23A, ANGPTL4, STAT2, PID1, FASN, PSMD3, CCNE2, SDF2L1, VAMP5, C19orf53, ID1, FOXF2, GADD45A, RBPJ, CD63, OTUD3, SRSF6, EIF5AL1, RPS28, CRABP2, SLC22A23, LIMK1, MYO9B, TFPI2, TNFRSF12A, SERPINE1, SERPINH1, APP, RPS11, EIF2AK2, RBM33, PARP14, SLC26A6, THBS1, LDLR, SRSF11, H2BC12, SUGP2, RPL35A, LGALS1, ITGA5, INTS9, BROX, MDK, EIF3G, AKR1B1, PFN1, MAT2A, GRIA2, RPL41, THBD, LRP1, CEBPD, COL6A2, SLC16A3, COX7C, ELOB

Column: 41467_2024_53295_MOESM12_ESM.xlsx-Sheet1-Unnamed_1
Genes (173): MEGF8, ID2, UBL5, IRGQ, STK25, PARP14, SLC22A23, AKR1B1, RPL29, LGALS1, TFPI2, PSAP, RPL3, HLA-C, DAPK3, EIF5AL1, TIMP3, RPS12, PLAUR, SLC10A3, CEBPD, XAF1, MKI67, IRF2BPL, WSB1, GADD45GIP1, GPX1, CCDC85B, ID1, COX7C, GADD45A, SRSF6, HMOX1, RBM33, CST3, ELOB, SRSF11, RPL36AL, RPS11, JUN, APP, TTYH3, ARGLU1, SERPINE1, OTUD3, ARC, LTBR, RPL35A, ANPEP, EIF2AK2, VAMP5, RPL32, CTTN, TM6SF1, RPL27, THBD, MYO9B, COL6A2, TOM1, SURF1, PFN1, PFKP, CD248, CLDN4, RPL23A, HP1BP3, ENG, HNRNPAB, COL6A1, KIF7, LIMK1, RPL35, TIMP1, ANGPTL4, CD63, CISD3, PLXND1, LDLR, TIA1, H1-0, SERF2, FASN, LAMP1, PLXNB2, RBPJ, HSPA5, MYDGF, PRRX2, RPS28, CEBPB, GEM, SLC16A3, RRAS, IGF2R, SDF2L1, PPIB, JUNB, IFI44L, H2BC12, NFKB2, GNAS, ATOH8, MINK1, LMAN2, FAM111A, COMT, LAMTOR2, P4HA2, CSF1, SLC26A6, NME4, TMA7, ECM1, LOXL2, STAT2, CCNE2, RNH1, FBLN1, ANLN, TNFRSF12A, RSRP1, IFI6, BROX, MAT2A, PHLDA3, PLIN2, OLFML3, MDM4, SUGP2, MSX1, CRABP2, LRP1, H2BC8, RPL21, PSMD3, SLC3A2, TMEM158, PTGS2, CXCL8, FOXF2, TMSB10, DAD1, C19orf53, TBC1D9B, SMOX, MDK, ADAM33, SERPINH1, EIF3G, SPON2, TPM2, RPL41, LUC7L3, SNRPD2, GRIA2, GRN, INTS9, H2AC6, DRAP1, ITGA5, PID1, RPL37, DTX3L, CCDC14, NABP1, THBS1, MAFB, NDUFB9, CCNL2, SLC25A37, MRPL38, PLOD1, RPS21
